Paper: PMC9011372
Gene lists read by software from the paper's tables and supplementary files (Rummagene). Names were converted to human gene symbols, whatever the organism studied; row order is not kept.

Column: 40944_2022_624_MOESM1_ESM.docx-0-KNOWLEDGE
Caption: Supplementary file1 (DOCX 89 kb)
Genes (14): KRT1 KRT10 KRT14 KRT15 KRT16 KRT17 KRT18 KRT19 KRT20 KRT3 KRT4 KRT5 KRT7 KRT9
